Paper: PMC8540317
Source: Rummagene, which extracts columns of genes from supplementary tables. Genes are given as human symbols even where the study used another organism, and not in the table's order.

Column: pharmaceutics-13-01633.nxml--Formulation
Caption: The Box–Behnken design was applied to prepare different Raloxifene-loaded deformable formulations (RLDL) (**Table 1**)  Composition of various RLDL formulations as well as their responsesF1F2F3F4F5F6F7F8F9F10F11F12F13F14F15
Genes (10): F7, F12, F5, F8, F10, F11, F2, F9, F3, ATP5PF
